Paper: PMC10886592
Gene lists read by software from the paper's tables and supplementary files (Rummagene). Names were converted to human gene symbols, whatever the organism studied; row order is not kept.

Column: biomedicines-12-00376.nxml-Table_3-Gene
Genes (10): BGLAP, CHRD, COL1A2, COL2A1, GAPDH, GREM1, NOG, RUNX2, SP7, SPP1
